Paper: PMC12065477
Source: Rummagene, which extracts columns of genes from supplementary tables. Genes are given as human symbols even where the study used another organism, and not in the table's order.

Column: CTS-18-e70246.nxml-TABLE_1-Gene
Genes (11): ABCG2, CYP2B6, CYP2C19, CYP2D6, CYP3A5, DPYD, G6PD, NUDT15, SLCO1B1, TPMT, UGT1A1
